Gene lists read by software from the paper's tables and supplementary files (Rummagene). Names were converted to human gene symbols, whatever the organism studied; row order is not kept.

Genes (1651): RPUSD2, TMEM200A, PFDN5, HOMER2, FBP2, CYB5R1, ZNF827, C1orf56, SEC63, NDUFAF8, POLR1G, FOLR2, TASP1, RFTN1, ABT1, PATL2, CDK5R1, LGALS2, RNF19A, ZNF408, SPECC1L, SPTBN1, VSNL1, RPL7A, CNNM4, CSTPP1, OR2W1, MRAP2, PABPC1, TPM4, GSPT1, GCNT2, NLGN4Y, PRPF8, OR51A2, ANKRD17, DIAPH1, TCHH, FLG2, PLCXD2, CDK12, MTG2, IL10RB, INO80B, SMARCAD1, ATG9B, TUBB2B, PLOD1, KRT8, GLUL, OR7D4, DPPA5, ZNF783, MIX23, PVALB, SH3BP4, TMEM79, CTHRC1, ZNF547, PSRC1, YARS1, LDAF1, SHBG, ACSF3, ERCC6, EZH1, EED, CIB2, SMR3A, PRB4, FAM47C, VEGFC, ZNF705A, ANO1, BCO1, IFNA17, PSMF1, PRDX5, PRNP, TLE5, PAK1IP1, DSC3, OR4C11, OSBP, VASH2, STARD10, OR5D16, LRRC3B, OST4, CTDNEP1, SLC68A1, ESAM, ZNG1E, TSSC4, NCF1, SALL2, PUS3, OR5M8, OR52N5, KRTAP1-3, DKK1, TROAP, OR2T29, SHFL, KCNK5, TRPS1, SNRPD1, CDC20, IQCF2, TMEM169, ACLY, MRRF, DYNC1LI2, RNASE11, POC5, HAS3, CST4, SALL1, G6PC3, KIF16B, FOXG1, OGT, UPK3B, WSB2, ABHD3, ATRX, TGIF1, SPACA5, HSPB6, MRPL10, TRMT10A, ACSM6, NOTUM, CD2BP2, TRIM32, PCDH11Y, GPBP1L1, OR10G7, MUS81, COPS7B, SLC6A9, DUSP6, RUSC1, PPP1CA, VPS4B, PSAP, UBQLNL, PGAM1, MCMBP, MARVELD1, MYH9, WARS1, OR6C2, IL15, CDK5RAP2, NAP1L2, LHX8, ILK, CPN1, KIF2C, BCL6, OGA, EBNA1BP2, MUC7, PRDM9, KRABD4, MEST, KRT15, RBL1, TEX44, ID3, ANKRD26, AQP1, ZSCAN31, PLAC8, POLR3H, FAT3, MUCL1, EDN3, ZNF585B, PTBP1, AGR3, PDCD2L, ULK3, PCDHA13, TCEAL1, AFG1L, LCE1A, BMP15, DAZAP1, PROKR2, MC1R, BCO2, CTRB2, SYVN1, CEACAM1, COL5A1, SRGAP1, RHOA, STXBP5L, ACTR6, NT5E, PKNOX2, ARL4A, KRTAP4-8, MATN2, ZNF44, FAM86B2, MGAT4B, RCAN2, ESRP2, RTL5, NDRG1, DVL2, RNF227, P4HA2, MINDY4, RHBDF2, YWHAE, ANK3, OR6B2, OPHN1, ANP32B, SEMG1, ENPP1, NXNL1, ZNF763, FAM90A1, SIRPB2, DRD3, RYK, LGALS13, KLK3, LRP1, OR1S2, ZNF491, PIGT, TM4SF5, BTN2A2, ADGRG3, LTAP1, TAS2R31, SAMD9, ADIG, PMP22, NLGN3, ABCA10, GAMT, HTR1E, HLA-E, UQCRC1, CLK2, ATP5F1B, TCEAL5, ARFGEF2, TEX47, CALHM4, HSPA8, OR2D2, KLF11, TDRD9, LRRC58, IRGQ, BCAR1, CTCF, HHLA1, MIGA1, USP17L5, RTL9, GSTM2, MAPKAPK3, RIOK2, VSIG1, BTRC, KDM1A, DYRK1B, CC2D1A, NDUFA11, SLC26A4, RPL5, NAP1L5, ELOF1, HOXD3, FLYWCH2, NOP9, REEP6, ZNF30, RTL8C, TIMM21, OAZ1, ZDBF2, PVR, SAP18, UCHL1, CHRD, HLA-B, DDIT3, PTPN22, PITRM1, ZNF782, PHF1, GKAP1, TMEM253, CES2, EYA1, HES1, OPN3, TRMT1, BMP3, NUP210L, ELANE, OR4K1, POMC, HSCB, FABP9, CCDC174, PRMT5, BNIP2, OSR1, PIK3CD, TPM2, GLB1, PHF2, HNRNPDL, FAM168B, ZNF460, PRR36, HAND2, TMTC2, LCLAT1, OR51A7, ANTXR1, POU2AF1, SRA1, BGN, SEL1L3, OTOP1, ERICH5, RP1, ZNF423, FCGR2A, PBDC1, MRM3, CLCA1, PPP6R1, NDUFS4, USP17L2, USP17L18, FAM161A, STK38, IL12RB1, LGALS7B, ZNF256, PCDHB15, CD2, TAS2R1, CDIPT, SLC6A18, PAN2, RNF214, CSRP3, OR8A1, UGT2B17, PRKD3, B9D1, KDELR3, H1-3, OCIAD1, RPL4, TYR, NUP50, FUS, HES2, OR2T4, IFNL1, PCSK4, SREK1, PRSS48, KRT7, FXYD3, TBC1D10B, KANSL1, TCEAL4, OR52N2, DCTN3, ULBP2, WDR1, SPRR3, ANXA5, CCDC159, PPP1R12A, CENPT, BFSP2, SPRY2, PPP1R9B, IFNA7, ATXN7, OR9Q1, STXBP2, SMG7, CRABP1, HMGN5, TIMP3, TRIM15, OR4A5, FAM47A, DLST, ADRM1, GSDMA, SNTB2, RNF167, OR51E1, CD5, OR52M1, KRT14, DDX5, CLPSL1, ZFP90, SLC22A7, SMARCC1, RCOR3, PCDH8, GNS, LMO7, KLHL15, FAM133B, POLR2A, H2AZ1, RBMY1D, LENG8, FBXO46, SMTNL1, WFDC2, WHAMM, DRAP1, PRAC1, UBE2L3, ZFAND4, ARHGAP15, DMRTA1, POGZ, IRAK1, KLK4, FBXW5, NONO, AFTPH, ATP23, ACTB, PLA2G15, CDY1, ADAMTS10, PDE6G, PPP4R2, CXXC5, KRTAP1-1, TAS1R1, TAS2R39, AMY2B, DAO, XPR1, B4GALNT3, PLA2G2A, NACAD, MTF1, RAB37, SLITRK3, NPRL2, FBXO4, PRR20A, STARD8, MUC20, RIPOR1, PLA1A, SLC9B2, OR4P4, TRIM64C, RILPL1, KCNA1, NR0B2, LCE3E, DHRS7B, GGA3, SERPINB2, RAB28, OR4C3, CASP9, MYL9, SLC10A6, MPHOSPH10, SPATA18, CLEC18B, ARSB, TRPV5, PPY, HSPG2, PWWP2A, OR13C4, SLC22A2, AFF1, POU3F2, DPEP2, ERCC5, OR2A2, FOXD4L1, PCP4, DGCR6, NHSL2, ADORA2B, PSMG4, MTOR, RELL1, TNFSF14, OR10K1, ABCC2, SLC71A2, PSTPIP1, ARHGEF6, RPS6, CBR1, USP6, UFD1, AP2A1, DCP1B, HPS3, ADAMTS8, GTF2E1, PTH1R, FZD10, CD247, PRX, ATOX1, ATP5MGL, NHEJ1, H2BC12, UGT2B11, CNN1, PGM1, MMP11, IL12RB2, DDX1, SSC5D, FBXO39, ADAM9, RANBP1, PPIP5K1, TLE3, FOXI1, CDC23, COASY, ELMO2, ARHGAP4, XYLT1, FCGR3B, UNC5B, LRRC75B, NKIRAS1, CPT2, NDUFAF2, MSLN, NUP98, FRG2, KRT12, RRAGA, ZNF683, ARF3, TOB2, NFKBIA, SNRNP70, PID1, DYSF, KLK14, FBXO44, LRRC18, EEF1A1, TLCD1, PLP2, EPS8L3, CBX4, KRT86, ASAP1, BIVM, SGPP1, PAQR3, DMTF1, RDH12, KRTCAP2, FASN, ACTG2, COL1A1, EIF5AL1, ZFPL1, COA3, FERD3L, TREM1, CALD1, UBTD2, ETV2, TRMT112, DMC1, CLDN10, PCDHA12, KMT2B, SAFB, CCR8, DPRX, AADAC, LOXL2, RNASEH2C, HLA-DQB2, NUTM1, TRIM43, ZNF526, ALDH3A2, PRSS38, OR5I1, FIS1, LIAT1, PDGFD, LGI1, RPS14, RPS8, COL5A3, BAZ2A, NDUFAF1, HSPBP1, B4GALT6, FLNA, TOP1, DOK4, KIAA1328, EMC9, KRTAP4-2, PIWIL1, ATG2B, IL33, DOCK1, GTPBP4, CTSE, SPINT3, NIPSNAP1, ACOX3, LRRC71, FEZ2, GGN, OTC, PRDM14, DECR1, CCNI, KRTAP10-8, TBC1D25, RPL24, CYP2C18, EEF2, CDH22, CLRN1, ATIC, LGALS9B, ZEB1, ANKH, OR2A1, NEO1, CHRNE, OR2M4, PBX4, KIF18B, MIPOL1, NFKBIZ, TMEM50A, RPS27, GBX1, SHLD2, PIGX, SETD2, THRB, LIPN, POU4F3, KRT79, SCGB2A1, NIM1K, ZBTB16, SLCO5A1, RGL4, PKDREJ, OR4D6, DIRAS3, RENBP, TCERG1, CNKSR1, FOLR3, IFITM3, SPAG11B, COL18A1, CD8B, GORAB, B3GALT4, ID2, ZNF778, FHIP2B, APP, TMPRSS11B, FAM76B, FN3K, C2orf78, GLTP, MYH11, SGMS2, ZDHHC18, CCDC184, CD33, SLC41A1, TMEM183A, SCML2, CSE1L, DEFA1, CSDE1, OR52H1, FANCC, SNRPA1, LDLRAD3, TPSB2, ZNF583, COX6B2, GANAB, SERAC1, SEC14L2, TRIP4, CANX, TEX26, TNS1, CDC20B, HSP90AA1, ZSCAN32, HNRNPU, RPL18, NELFB, SOS1, BAK1, ARPC1A, KRTAP19-4, ZBTB2, SERPINA5, TNP2, OR10A2, KCNK7, OR1L1, SPATA32, GNB2, ARHGEF18, MAGOH, CCDC47, SUSD5, LRP6, PPP3CA, NXPE4, GOLGA8N, ERAP2, HLA-DQB1, TLR1, COPG1, OR4L1, GSN, KRTAP9-1, NTAN1, QRICH1, JMY, RYR3, AHDC1, NAT14, CENPO, KRTAP16-1, SIPA1L3, SEPTIN9, CXCL1, PRR19, KRTAP12-3, CABCOCO1, SPAG11A, APOBEC3D, CLEC18A, CFAP52, KRTAP13-1, AGAP6, ADAM2, MS4A10, ARID3B, TSC1, CTAG2, GDI1, NDUFV3, CSPP1, CCDC125, TMEM26, BRD4, SLC35G5, MAP4K4, NCR2, RPGR, ASL, TRIM69, MIA3, MCF2, TAS1R2, PSME1, KIAA0319L, SINHCAF, OR2G3, OLFML2B, TAPBPL, VPS51, CD99, HSD17B4, RAPGEF6, NDNF, SLC35F1, PCSK1, RPL21, TLL1, CCDC15, COIL, CD53, HSPB1, OSM, DNAH8, GRXCR1, SULF1, INHA, NUCKS1, COL1A2, MLPH, SMAD7, GH2, OR5M11, KEL, GRIK1, KRTAP5-3, SRRM2, LRRC59, PEX5, POTEG, AUTS2, TCF7L1, H2BC5, CD74, TAB2, DIAPH3, TRIP12, IFNB1, TMEM86B, EP300, KIAA2013, ELOA2, VCX, ZMIZ1, RRAS2, PSMC3, OSBPL1A, KDM6A, F10, CD81, MEPE, OR6N1, SPATA31G1, PCED1A, CNPY4, IGFL4, C6orf132, S100A4, FN1, CDCA2, PLAGL1, ZNF837, LILRA2, OR1L6, ANKRD46, PRSS53, URI1, SS18L2, JRKL, FRMPD1, CCDC157, SLC2A7, OR2T27, SAAL1, SRI, WIF1, DEFB4B, EMILIN3, BAG4, SYN1, MLYCD, PRKACG, AP2M1, CT47B1, KIF9, BICC1, ENTPD2, RPS9, SMCO2, SLC25A39, IHO1, PSME2, LOC124900286, C1QTNF2, NKX2-5, CCN6, OR2G2, PNMA3, EPHX4, TAF5L, BATF3, SLC25A19, OR5A1, FOXN4, CALML5, TSNARE1, SCIMP, HIPK1, CPA2, PFN1, FAM76A, DHRS13, LRRC30, TGM4, GIMAP8, TRIM77, OR56A1, TSR1, ZFAND2B, FASTKD3, GJA9, SLC10A2, NDUFS2, SPEN, YPEL3, RHOU, SLC25A38, SPATA7, RDH14, AGA, PPIL2, GRK4, H2AX, PPP1R14D, ORM1, PPDPF, NFIL3, ABCB11, IL4R, COX6A1, GNAI2, CASP6, PELI2, UBE2B, HSP90AB1, ERCC3, TINF2, PRPS2, GGPS1, ANKRD49, C5, CYB5D2, THPO, TPSAB1, CCKBR, OR52L1, ELMOD1, SCAF1, ATP5MF, SLC10A3, DES, AGT, MRPL2, ZC3H11A, ZNF789, TSEN34, ARHGAP6, ZIM2, HDIP1, CAPN12, ZNF385A, CANT1, ASNSD1, TGIF2LY, BLTP1, HUWE1, PIGQ, NDN, UNC119, LMOD1, HBA2, FGG, SIX4, TRPV2, KRT16, KCNA4, CCDC6, CMTM2, COX6B1, BCKDHB, VAV2, RPLP1, PTCHD3, IKZF5, TSHZ3, ZNF513, ANAPC7, KRTAP19-8, PCBP4, DTX2, OR2T34, PPP6R3, ARMS2, CAGE1, ZNF443, UQCC4, DNAJB14, MAP3K7CL, GCNT3, S100A11, EIF2A, PLAA, MANBA, CDKL5, NR2E1, SLC8A1, ST6GALNAC1, MST1, ESX1, LAPTM5, SIRPB1, ZNF442, NINL, ATAD5, MMUT, CHMP4A, MCOLN1, P4HB, PIWIL3, NDUFAF5, SLC9A4, PTPN13, CTSG, MYL12B, TGIF2LX, RTN4R, WFDC5, CCDC191, NIPAL4, SERPINE3, WASF1, GET3, DEFB112, SOHLH2, TOGARAM1, A2M, NGFR, BMPR1A, CD63, ZBTB10, SDR9C7, NLRC4, CCDC158, GBP1, PPRC1, EGR1, GNA14, EIF4G2, NPHP1, BEX3, ZNF570, DDX54, ZNF775, AKT1, MAJIN, PGA5, C3orf38, SMN2, SUPV3L1, TBCCD1, ACAN, VANGL2, SPARC, NXF1, BMX, HSD17B3, FNIP2, DND1, ATXN2, NDRG4, OAS1, PTAFR, GAPDH, PLEKHA1, FA2H, TYW2, C16orf96, TENM1, CACNB2, SUMF2, KLK2, TMSB4X, NMRK2, FXYD1, PCDHGB2, MEIS2, OLFML3, ACAA1, NLRP9, CREB5, CES5A, CIP2A, CCT5, KRT71, ADD3, ILF2, PLIN1, ADGRE3, SLC23A3, HDAC11, ACTA2, OR4D11, SRSF4, KRTAP19-6, SEC61B, KRT13, IRX3, MTAP, ADAM10, SPDYE1, TDRD1, LAMP5, POU6F2, XAGE5, GRTP1, CRYAA, ZNF143, KRT25, GNPAT, RPS4Y1, OR1L8, OR10P1, HPS6, CEL, LCE1B, DDC, PRG3, NPTN, CCDC62, PLEKHB2, HLCS, THUMPD1, MAGEB2, FSD1L, PLXNB2, CDKN2A, UNC45A, VPS36, GOLM1, PCP2, SPRR2B, LRRC51, SPATA31A6, UCHL3, GYPC, CASK, KRTAP10-4, DYNLL1, PRPH2, DMRT2, SURF2, SUOX, DDX11, CRTC2, TUBA8, EIF4G1, SATB2, ETV4, PHB2, PHACTR2, BCAM, WFDC9, GATM, CNNM2, LDHA, MRPL40, GZF1, ZSCAN5A, MOCS3, DNAAF3, MYOF, ZNF628, TERT, CHRM1, CCN2, PODNL1, ZNF362, HOXA1, TIAM2, RBM20, ATP13A1, RNF133, RPS18, SCN10A, BDNF, COPS7A, AGPAT1, RNF25, SON, NOL9, PTPN12, CSN1S1, ZNF564, IFI16, BTBD19, WFDC3, OR56A4, NLGN1, CFAP20, S100A12, EFEMP1, DMGDH, TRIM21, RPS11, MON1A, PABPC5, CYP11B1, BBS9, DPEP3, AMT, SYCP3, OCSTAMP, FAF2, BTN3A2, TMSB10, ACADVL, FRMPD2, MRGPRX2, CFP, OR51A4, CCDC60, OR2B11, COL2A1, ZKSCAN8, ZPBP, EPM2AIP1, ELP6, HCK, CLMP, PCDHA4, WNT8A, PCDHGB6, ZIK1, PNRC1, BRD7, CDYL2, POFUT1, ERICH1, MED14, SCAF4, BLM, SCRN1, SLC52A1, GPX7, ZNF501, CDA, ILKAP, DCAKD, RSRC2, CFAP157, USP21, AZI2, ASIC3, RBM25, KRTAP4-12, CACNG4, MROH2A, RASA4B, RNF26, COL3A1, ABCG5, LAMA1, CHRM4, H2BC21, TGM6, CYTIP, GPR101, AJUBA, LRBA, XYLB, TUBB, CCR6, SCFD2, CSAG1, KCNH4, SYPL1, CREB3L2, HINT2, IFNAR2, ACTL6A, ANXA1, STK16, TPP1, PAF1, SLC35B3, TRIM24, MRPS34, C11orf68, ADAMTS3, RAB7A, ICAM4, KIF5A, C8A, MT1HL1, NXT1, CTTNBP2, ATP4B, PAFAH1B3, VAMP2, OR52N4, HNRNPR, NOVA1, CD19, CRYBB2, SSR4, NDFIP2, OR2Y1, SLC7A7, SPRR2G, NSMCE2, TF, PARM1, VPS52, DCHS2, MMEL1, GNAT2, SLC61A1, TNNC1, NRIP3, MFAP2, GARIN5A, KLF6, INVS, PNO1, SBSN, COX8C, MAPK11, KRTAP10-2, APOO, ILF3, OR8J3, MARCHF9, GARIN1B, AHSP, POLR2H, DIS3L2, BBS12, C21orf58, SLC25A30, KRTAP9-2, PLAU, AOC2, MAPK3, PRKAG3, CLDN17, INTS5, PCDHA8, ZNF444, ABHD17A, USP5, ESYT1, CD226, ATXN10, CR2, TSGA13, SPANXN3, TOB1, SUGCT, SLC7A10, SAT2, ZNF354A, NDUFAF4, CNOT4, THOC2, SLC4A11, GSK3A, EGR3, DLL1, PRIMPOL, MBD4, SEMA3D, GBP3, TNFRSF18, AMHR2, PDGFRB, CCDC42, ZNF358, NPIPA5, CCNA1, FARSB, GOLGA8B, POLR1H, CYSRT1, NUDT2, CPS1, SERPINB11, MYOM2, CSK, RPA2, IFI27L2, MFSD2B, FABP12, VXN, OR56B4, PCSK6, EVPL, KXD1, NDUFAF7, BLNK, TRPC6, LILRB4, ARID1A, PTS, CIB4, TNNI3, PMCH, ZDHHC9, FGF19, GAB2, GPR82, RPLP0, MGP, SSH3, NLRP2, PRR16, MDH2, AFG2B, UCMA, UTP14C, FOXL1, PHF3, SPATA31D1, GAL3ST1, CDK10, PA2G4, ARID2, EDEM2, CBY2, ZNF585A, TMEM54, TRAPPC1, ZSWIM1, YPEL5, ORM2, FGD4, CFL2, CDH26, ASCL3, VCL, SNX29, IFT43, DARS2, RAB4B, ICA1L, EXT2, BORCS6, RPL27, ATF4, GABRG2, L3MBTL2, RRM2B, CAPSL, LURAP1, ST6GAL1, ENO1, ZFHX2, RAI2, OCA2, ALOX12, RNPEP, MXRA8, HERPUD1, NPY, MLXIP, SLC5A9, ARPP21, NOMO3, NHLRC1, IRF8, UPK1B, SRRM1, PRDX4, NTMT2, DZIP3, NOLC1, DRC12, TRPC1, UTP11, MAP7D3, RNF130, EHMT1, MAX, HLA-DOB, SLBP, MAP4K3, DDX50, MTCH2, IL17RD, CCL26, INTS10, DEFB108B, CASP4, SFPQ, SETX, ITCH, UNG, MRPS24, OR5AR1, COLEC11, CBLIF, COLQ, NAGS, TM9SF4, CTAGE15, ALDH9A1, CLCN1, KCNC4, PLA2G1B, MED18, GOSR2, FEM1A, THAP11, TNFRSF11A, NUP214, CBFA2T2, RAB5IF, DDX17, RNH1, CASC3, AMBRA1, PAX3, HLA-C, OR52A5, METTL27, SMS, GOPC, BLZF1, UBA1, PLGRKT, KRTCAP3, SCGB3A2, PPL, SH2D5, ADNP2, RRP36, HSPB8, SMARCA4, FILIP1L, SKIL, PTGER1, NOC3L, XRCC3, POLR3GL, DEFB124, SLCO2A1, BLOC1S4, CRYBA1, IGFBP6, POTED, TNNT3, MLXIPL, ADGRE1, UTP25, SPMIP4, NHSL3, TYW1, HLF, OMP, PSAT1, NOP53, SPINK1, MAGEC2, POMT1, CPAP, GPLD1, CEP19, GORASP2, CHAF1A, PGK2, KRTAP9-9, ISCA1, SCNN1A, USP18, PRSS58, KPNA2, SLC28A2, ARHGEF35, SMOC2, SAP130, OR51B4, ATP2B2, CD80, ABCB7, LAD1, IVL, ISG20L2, GPI, SLC38A6, AMIGO1, NPIPB6, SLA2, OLR1, WDR77, SLC35H1, NUTM2A, TSPY8, NAB1, ABCC11, DEFB104B, RFC5, CYTH1, FLNC, CYP26A1, LRIT2, AGL, EXOSC8, TREM2, SENP8, SLC46A1, SOX4, APBB2, OR10G9, NAIP, DUSP22, ZNF579, ATCAY, H4C11, VCF2, AQP9, RBM27, PRRT1, NQO1, MYF6, WDFY1, SLC18A1, SCNN1G, DLL3, HSPD1, NOS3, ELP3, LCE1C, RPS23
Column: oncotarget-12-1457-s004.xlsx-ST3A-Unnamed_1

Genes (1943): PFKFB1, ROBO4, SEMG1, ACOT1, F10, RCAN3, MRGPRX4, SCRN1, SCUBE1, OR51S1, TIMM21, THBD, SDK1, FOLR2, VAMP2, AFF3, SH3GLB2, KCNG1, UPK3A, KCNQ4, PHYHIP, EID3, MAGEH1, WASHC2A, ARMC3, PDGFRA, RSPO4, MMRN1, MEDAG, GABBR2, LRRC55, KRT13, CLDN5, CHL1, RGL1, BNIP2, PSG9, PRAME, SLC22A3, ING2, APOD, PANX1, ZNF532, CCND2, SERPING1, PTPRM, SLC34A1, OR4A47, BMX, ALDH4A1, IGFBP7, HSF1, SLIT2, KIFC2, CDK9, TRERF1, PHKA2, HELB, KIAA0040, MRGPRF, FCRL3, BCAS1, PIGC, STIM2, ANKRD30BL, TAS2R31, PRRT2, PDE1B, FCRL5, NXPE4, DOCK2, IFITM3, CD48, JUN, SPATA31G1, ADAM23, ACSM4, RABAC1, XKR4, CKAP2, NDC80, LYN, COL4A4, KCNJ16, TMEM26, MEOX2, SLC39A4, PLXNB3, GRIN3A, PCDHB12, SPMIP4, DYNC2I2, TTC4, SLC18B1, SFMBT1, AGL, GLIS3, CLDN6, NRP2, GRK5, CSMD2, PGM2, FAM162A, ADD3, MYLK, ETS2, MTPN, ACOX2, ENTREP2, MAN1A1, GRM8, CACNG1, GIMAP5, RNASE6, COPS7A, DACH2, POLR3GL, MEF2C, HROB, ADCYAP1R1, CBLC, KLK14, C3, NR4A2, HAPLN3, PCDHA3, S100A13, SSNA1, EEIG2, PROM1, GOLT1B, KIF22, C1QTNF7, EN2, BMERB1, APOO, GPAA1, CST1, SNX31, UCHL1, RUMY4, TINAG, FOSB, NID2, B4GALNT1, SELENOM, CDC25B, MMP2, CAP1, VNN2, FGL2, BCL11B, SLC17A8, ARHGAP24, ATP2B4, TIPARP, RGS17, TPP1, PCDHA10, SIRPG, FZD8, IQCH, CD180, PIK3R3, FREM3, PLP1, GLDC, RNF112, PCDHB1, SLC16A14, ASPHD2, GASK1A, TRIP4, FGFR3, HDDC3, CRISP3, F13A1, INSM1, GSTP1, ACADL, PPP1R16B, CYP24A1, NUP54, TBX18, FAM135B, ARL3, PDK2, RASA3, DNAAF9, ALDH1A2, ARHGAP22, SOX4, RIN3, MAPK8IP2, JCHAIN, LOXL1, SMIM29, NLRP6, OPCML, GRM1, CCN1, SYDE1, CST6, CNTN5, ALDH2, PRKG1, CES1, RASGRP2, SAMD13, GPR149, TLE4, MUCL3, C1S, GREM1, P2RX5, PCDHB7, SLC2A3, OTOF, MFAP4, PXK, CDH2, PBX1, DRD3, MT1X, PLD4, LONRF3, TRIM22, LMO2, PM20D1, CD8A, PARP10, SHROOM2, RECQL4, MEOX1, OR51M1, SLC9A9, HLA-DQA1, MMP13, LAMA2, CAVIN3, SUPT16H, PAX5, CD9, RASAL2, MGST1, RUSC2, MASP1, CDC42EP5, NT5E, DLL3, PCDH18, ADGRE5, VGF, FAM107A, SPARCL1, MRPL17, S1PR1, TMEM196, SLC29A1, HOXB5, ALG6, MYT1, HBA2, EGR2, DUSP10, AXDND1, CILP, GBA2, DEPP1, VPS28, BIRC3, PAH, ALAS1, SP140, REEP5, CX3CR1, KCNN2, ULBP2, EIF1B, GNMT, KLHL32, ABT1, ATP13A5, HCLS1, CITED2, OR4C12, OPA1, PRNP, LMO3, AOAH, GPR45, RASL12, CPXM1, PCDH10, PZP, DNASE2B, NCEH1, ABAT, LTF, GCG, TCF4, ETV6, DNAH3, MARCHF1, PRMT9, PPM1M, KHK, RAB9B, SIGLEC6, GPX7, HTR4, SEC11A, KBTBD8, CACNA2D4, NTF4, CAVIN2, GSTM5, C1QA, S1PR4, NPTX1, LAMB1, GIMAP8, ARHGAP19, OLIG1, TMEM139, AIF1, CCNB2, DOCK10, SCPEP1, RAMP2, WNK2, NPFF, ARF4, FOXL2, A4GNT, FKBP1B, KLHL2, ACHE, UROC1, C1QTNF9B, POMP, ERG, KIF20A, DHDH, RP1, CCND1, MAL, GGT1, ZFPM2, NFIB, SMS, ITGB6, SLC26A7, ZNF385D, CNTNAP3B, GTF3C5, GBP3, FAM174A, NCAPD3, NFKBIZ, GNG12, LRP2, RBMX, TMEM61, SEMA3D, ISLR, SNRPG, GPSM1, CTAGE15, CLEC5A, GTPBP8, OMD, LAPTM5, PODN, DPT, HLA-A, LRRC34, LEF1, RARRES2, TNN, GCNT2, SLC33A2, VAMP8, DLK2, ADHFE1, KCNH7, MYO3A, NID1, CXXC4, LRRC7, STK32B, C22orf42, NRM, SPAG7, MRPS35, CD80, SLC25A48, FCGR2A, OR2A4, COL14A1, MSTN, ARHGAP39, TMED7, MYO1G, MUC6, UBE2L6, KCNA4, OR52E4, ITK, NNT, TEDC2, CDH3, CLEC18A, DGKG, SPATA31F1, ABCA6, NPAS4, SMPDL3A, HPS1, METTL4, VCAM1, FZD1, ZNF467, FBLN7, DDC, L3MBTL4, GABRR3, AREG, ATE1, GNAT2, LRRC31, TRPV5, PEG10, PLA1A, LARS2, THYN1, TIMM22, PCDH8, PTGER2, PTPN22, NLRP4, VAMP3, OR52D1, HK3, HBA1, NDN, LSM12, ERMN, CREBL2, FCGR3A, SNX11, FOXI1, CPLX2, SECTM1, HLA-DRA, EFCC1, TEX22, UGT2A3, SDHB, SELE, GAS7, IGLL5, FHL3, UGT2B7, NRSN2, C8orf34, PIM1, RIMBP2, PRR15, HSPB7, FLNA, MED22, HLF, SSC4D, CD247, LTB, ENO2, RET, ECD, RBM38, BCKDHA, CFL2, PHF2, FSTL4, MMP3, NXPE1, MYL12A, SCLY, CLCN2, RAB19, CHCHD6, C1QTNF1, MNX1, TEK, SLC45A3, GALNT17, TGFB1I1, NRROS, GABRP, EMP3, GNLY, BRMS1L, SLCO3A1, FILIP1, PTPN6, BCL2A1, FXYD2, LGR5, ADGRD1, ADAMTS8, ACTA2, ADSS1, ATG9B, GAP43, MX1, FUT3, TRAF3IP3, GFI1, FTCD, MYH7, ING4, RAB31, WASHC4, PDZRN4, C1QB, NFASC, PTRH1, BBLN, DDR2, FOXD2, DPP7, RSPO2, PPP1R16A, OPN4, NAMPT, CAV1, MFSD6L, ATP13A4, RIMS3, ANK2, ANXA2, JAM3, PYHIN1, MGARP, SKAP1, PLEK2, CST7, ATF3, FGD5, VRK2, DPP4, ARHGDIG, VCAN, CHODL, GALNT14, CYP2U1, ANKRD29, IFI6, CD164, IFIT5, SUMF1, ADAM7, RHOB, NELL1, MYH1, INPP1, YPEL4, AGPS, ISL1, CSF1R, THAP11, LAPTM4A, STXBP6, PDCD1LG2, SRGN, RILP, SLC35G3, PNPLA7, CHST14, PAX9, ARPC3, ZIC2, FAM194C, IGFBP5, PCDH15, IER5, GAB3, CXCL2, MC5R, SPAAR, AKAP7, DLGAP3, PFKFB2, NR6A1, ADCY8, CARTPT, VAMP5, SORCS2, KCNC2, HCRTR2, CLCA1, TMEM100, TOX3, GIPC3, HEY2, SIX3, TENM1, SSC5D, ADAM11, MEP1A, CD28, SIX2, PPP3R2, FGF2, OR5P2, GOLGA7, B3GNT6, PEBP4, LGI2, EIF4E3, MIP, SRSF7, ZNF521, BOD1L2, CCDC169, TLR3, NPNT, FRAT1, TRIM51, THBS4, NDUFB6, DPY19L1, PIERCE1, F7, NLRP1, FLVCR2, ZDHHC11, EFEMP1, ECRG4, ZNF474, CACNA1S, CD79A, INPP5D, TMEM255A, HLA-DQB1, RNASE1, ARHGAP15, NR5A2, PAPSS2, HOXA10, HAAO, EPB41L4B, NLGN1, PRLR, POTEF, GIMAP4, LPCAT4, ANAPC4, NAALADL1, NEDD1, DLX2, PURG, EXOSC4, CIITA, PSG1, IFITM1, CYP19A1, HOPX, RETREG1, KLHL34, TRAT1, CEP85L, GPRIN3, CLIC5, CDKN2A, POMGNT2, GADD45B, ETV5, UGT1A8, TLR1, SLFN14, SFTPA1, LTBP2, MGLL, SLC47A2, CTTNBP2, MANBA, VWA5B2, MAPRE2, CHIA, TMEM208, GTF2A1L, SEC23A, DEPDC5, PPP1R14A, LDHA, ARSL, SYT3, SRMS, ZIC5, MYOZ2, PLPPR3, THEMIS, CFB, MCAM, PATE3, MBLAC1, DRD5, MEPE, DACT1, PPIL1, CPB1, MYOC, GFRA3, TGM4, IQGAP1, CSAG1, SLC6A6, HPF1, ZNF423, WBP11, STARD3NL, CD7, MLKL, BPGM, CD4, TMEM132C, PTPRZ1, NIBAN2, DDX4, HOXD1, GABRG1, ELOA2, ADORA2A, KLHDC7B, FBXO7, DEFA5, TFAP2B, FBN3, WDR38, OVOL1, CES5A, ADPGK, PHF7, TERB2, MOXD1, PLXDC2, DSCAML1, CDH8, EGR1, GBA1, SEMA3G, PLCB2, ZNF479, CSF2RB, IL6, TP53INP2, TCEAL7, LACTB2, ACAD8, FUOM, FRMPD1, KRT35, HCFC1, PLXND1, OXNAD1, SULT1C3, SLC61A1, ADAMTSL1, SLIT3, ATP8A2, PPARGC1A, DAPK1, PDCD1, SOD3, APOBEC3C, HGSNAT, ACAT2, CYP1B1, CD2, SPINK13, FBXW10, FOXD1, EDNRB, MYL3, PMAIP1, RAB3IL1, KLF2, SLC9B1, POTEB2, C5orf58, HORMAD1, SPARC, A2M, FBXL6, SFRP2, MAGOH, DCK, MCM6, SLC27A3, EFHD1, ASB13, GBP1, PIAS3, OR52I2, MFNG, ZNF185, PDE3A, WIPF1, BTN3A1, LGI1, ASIC2, LDHB, RWDD1, CD300LF, HBB, NKAIN1, H2BC12, PTPRC, PRR7, RNF175, CAP2, PON3, NXPH4, MID1IP1, VAX2, TCN2, SLC16A10, PDE10A, OXGR1, LHCGR, MSANTD4, SLC36A1, FAM114A2, TMEM71, PSCA, TGFBI, ARRDC1, DKK3, SAT1, BSPRY, HINT2, PDGFRL, CREM, PDCD10, ADAMTS15, EEIG1, JUNB, SLC2A14, DCST1, AMER2, ELFN1, TTC38, AIM2, FRG1, MNS1, SULT2B1, SQOR, TENT5A, SCN7A, C1orf87, SERPINF2, MAGED4, LDB2, C2orf72, COL13A1, SI, ADAMTS20, NFKBIA, OR5C1, TPM2, LAMB4, HCST, ELOVL2, CIMAP2, TAS2R50, CFAP157, BNC1, BCOR, INSIG1, PPP1R3C, GPT, RHOA, KYNU, CXCL9, MCL1, CYTIP, CCR5, GNG11, IL10RA, MAP3K8, KNL1, CFH, CLIC2, RNF31, ARMCX4, LRRC8A, VAX1, PCOLCE2, IFI16, PFN1, SRRD, LAMA4, POU4F2, BOC, TCIRG1, SHISA7, PDE5A, ZNF831, CD177, CCDC85A, PAPPA2, PARM1, ERICH3, AZGP1, PIP, SULF1, TMEM278, UGT2B11, CD248, CD163, PCDH17, MERTK, ITGB1, C19orf38, SLA, CRYBB2, PSMG1, CLIP4, FRAS1, PRB1, PCED1B, DPYD, CADPS, PI4K2B, KLK4, NTF3, IFIT2, RGMA, AOC3, SYNC, CSNK1A1L, TUBA1A, MPZ, TSPAN11, ARHGEF25, LGALS3BP, PHF8, PLOD1, IER2, HDC, BTLA, CDH19, ADGRL3, EDF1, RNASE4, DTNA, SLAMF8, PI16, IL18RAP, RBMX2, OR51G2, BIN2, IL1RN, TLDC2, RASAL3, IRAG1, ANP32B, AGAP2, WBP4, UMODL1, TMEM187, SLC13A2, GFI1B, KRT75, EMX2, ANO1, FIBIN, ETV1, CLSTN3, COQ4, TRIM60, CFAP144, EPB41L3, VGLL3, TCERG1L, TEF, PRIMA1, AGER, GRAP2, SRPX, SUCLG2, ANKRD1, ZNF804B, OR13D1, CD44, PRKAR2A, OPTN, ABLIM3, DUSP1, ZNF878, AMBP, ADAM30, GSC, THEMIS2, IGF1, SP5, ANKRD34B, PHPT1, RPL8, POU4F1, RASIP1, LCT, GSTT2, SCARA3, TMPRSS11A, CHCHD10, SEMG2, CD86, TMEM51, COL4A3, SLC66A3, TEAD1, SEMA7A, OLR1, GOLGA8F, OR56B1, LRRC40, COLGALT2, KCNU1, NUP107, IL18R1, ATG4C, CNGB3, PDIA2, ZNF175, ZCCHC24, PAK1, RPL35, TAGAP, PEX16, NOTCH1, SORCS1, CLIC4, IP6K3, GATA5, ZFYVE1, OR1L4, TTC7A, PXDNL, SLC22A1, SDR42E1, CPA3, ARHGAP9, EGR3, MLIP, TRIM6-TRIM34, GATM, SNAI2, NAALAD2, ZBTB14, SELENOS, MTMR11, CHAC1, TRAF2, FCER1G, ICAM1, CYB5R1, UNC5A, OGT, ALDH3B2, OR52N1, AQP7, ANKS1B, OR7C1, TMEM200C, RAB27A, PSG8, PLAAT4, ASB5, SH2D1B, MYRF, HSD17B12, OPLAH, CYGB, CLEC18B, NRXN2, SMIM3, PSMB6, CBX2, TLE1, SERPINF1, SMAP2, RGS19, IRF8, MFGE8, LGALS1, B3GNT8, S100A10, TAS2R19, LRRK1, FGFR1OP2, ICAM2, DLX3, DTX4, ZNF460, HLA-B, PRDX1, NDUFA12, PDGFD, IQGAP2, CDKN1B, ARL4C, ZEB2, PPP3CB, GRM2, TSBP1, GZMA, DAB2, MASTL, FCHSD2, KLHL26, HP, GIMAP7, CNPY4, MPHOSPH9, TBXAS1, OR1L1, RTTN, CRYAB, RAB5C, ANPEP, ITGA7, FBLN5, ATP8B4, UNC5D, FBN1, COL6A3, NCAPH2, CLCA2, LSM1, MAPK4, TRIM21, ACSM2B, MIPEP, WNT3, MKKS, USP35, CREG2, STAB2, SEC16B, MITF, CHST15, SLC17A4, RARRES1, IQCF1, ORM2, SLC1A3, SLC9C1, FAM168A, YTHDC2, CCDC61, MYL9, ADGRA2, OR52N4, BCAT1, ACP3, KLHDC8A, TPST1, WDR7, ITM2A, PRTFDC1, CH25H, ADAMTS1, TMEM220, SLF1, CRISP2, NWD2, LTBP4, DPYSL3, PKDREJ, KCNIP1, GAL3ST2, CPLX1, OLFM2, CENPC, ZIC4, LYL1, VWA5A, ZMYND15, SLC22A16, HAPLN1, WARS1, CNN3, PREX1, MS4A15, TENM3, LIAT1, WDR88, LRRC14, BATF2, DNAJC13, ITGB7, PTN, PCNA, PTGIS, COL8A1, GAD1, SOCS3, PYGM, PSRC1, FCN2, VIPAS39, MISP, PGAP3, CHRNE, DUSP5, DUSP6, INSYN2B, CSNK1G3, CUL2, FOXF1, PCTP, SPHKAP, ZNF589, ICOS, TMEFF2, TENT5C, ITPR2, PMFBP1, PRC1, KCNJ15, PTHLH, PER1, KCNT2, DBNDD1, NKX3-1, TNFAIP3, GARIN5B, SCN4B, AQP4, DNAI1, S100A4, FILIP1L, B4GALT6, IGSF21, SPAG17, PABPC1L2B, TAP1, CPVL, COXFA4L3, CARD16, ESR2, ENTPD2, ANO4, EMP1, CXCL12, IZUMO4, DOCK6, IL3RA, C17orf58, NAP1L5, MAGED1, DCHS1, UBQLN3, ANLN, PID1, NTM, SEMA3A, PLEC, SYCP2L, SYNDIG1, FXYD6, PIK3CG, COL11A2, LRRC24, VSIG2, SERPINE2, MS4A8, P4HA2, SULF2, ABCA10, TIMP3, CA1, CARD11, CLEC9A, ADAMTS3, DNAJC1, PIGF, IL7R, COL5A2, ZNF804A, CPLX3, MORN3, SGCB, CST2, PRAM1, NETO1, PAQR3, CYYR1, CLEC4A, TNFSF13B, TBX5, SLC38A11, ITIH6, CCDC68, CPXM2, ATP6V0A4, FOLH1, FNDC1, PSG6, PCDHGC3, VIM, VIT, AMH, MAGED4B, CTNNAL1, CD83, C1QC, GPN1, EFNA2, IL2RG, FOXO1, SPATA31E1, PMP22, SLITRK5, HR, PAPPA, TM9SF2, ABCA5, HELLS, ADGRB3, MDGA2, OR51E2, ANG, EPHA3, PIH1D2, LHX9, RGS1, PPP1R1A, HOXB9, FAM9A, CXCL14, GSTT2B, PLCL2, MAP1B, MSLN, EBF1, LRRC18, STARD4, NAGLU, CPQ, H4C8, CRB1, OR2A1, MRPL24, ACTR2, KRT14, GSTM1, RPS26, DMRT1, GMPR, DNAJC22, EDIL3, DPYSL2, ADAMTSL4, B4GALNT4, GPSM3, WNT10B, REEP4, IFNE, UBA7, OLIG3, ALPP, JAZF1, GUCY1B1, WNT2, ADAM28, CTHRC1, SNAI3, TBC1D2B, GNG2, PDHX, CXCL10, TMEM176B, SCG5, SOX5, DIRAS2, CD74, ALOX15B, IDE, PIP4K2A, PCDHA5, PABPC1L2A, TGM2, FMO4, FOXL1, RCAN1, PASD1, DEFB1, KIT, FYN, FOXJ1, RAC2, FAM180A, LARP6, COMTD1, FXYD1, PAK1IP1, PARVG, JPH2, TGFBR2, TEX264, PSG3, FCHO1, CGGBP1, NTRK3, ADAM19, CRTAC1, VAT1, CDCA5, ITGB2, CMTM7, PLA2G2A, TENM2, FBN2, PDE4A, ID3, HMCN1, SPATA6, P3H2, BAALC, GPD1L, RAC3, LST1, NCF2, LILRB2, RAB8B, ADGRF1, POTED, CTDNEP1, CD79B, SLC46A2, HGH1, GPR68, RAMP1, SYT8, TAS2R38, LACTB, SIM1, EDNRA, ZEB1, ZDHHC12, SPOCK2, BTNL8, SELPLG, NEO1, MSR1, GRB14, SLC6A12, PRDM1, TMT1B, DNAH8, ESR1, COL6A6, TBX21, WDSUB1, TRAPPC5, COL21A1, SLC25A47, BEST1, GPATCH3, SLCO2B1, TRPM2, CD200R1, MS4A6A, TMEM109, NCKAP1L, KRT76, CAMSAP1, ADAMTS12, TFF3, UNC13B, TRPV2, PAX8, SMIM22, NPR3, RASGRP1, TYROBP, LGALS2, ALKBH3, ITGA4, TNS1, HPGDS, LGALS3, CLEC3B, MRPS22, ST3GAL5, TMEM62, CDHR2, NPTN, HTRA1, KL, XIRP2, EEF1A2, BLVRA, OR6F1, OR2A42, AKAP17A, CKMT1B, MUC13, IKZF1, RPS6, AWAT1, SSTR5, FRMPD4, ST6GALNAC1, CRIP1, COTL1, CSF3, RMI2, RNF25, HTR3E, CTNNBIP1, RHOD, ANO9, PLEKHN1, NICOL1, RNF166, STAP1, MAIP1, GSTM4, DPPA2, HLA-E, MYO18B, NEDD4, IL5, CRY2, CACNG3, ADAMTS18, INA, CAPN14, RFX6, NINJ1, LGR4, MAP1A, PTGDR, SLC15A3, RALGDS, STAT1, COMMD5, TSPEAR, HOXC5, HLA-C, SELP, HYCC1, BST2, OGN, SFTPA2, ADIRF, EPB41L2, GTSF1, BICDL1, CD19, GLI1, ABI3, PRKAR2B, MRPL54, HUWE1, DORIP1, NTNG2, NOBOX, AQP3, ZIC3, ADH1C, GPR176, FGA, NAT1, CD72, LNX1, MGAM, PTPN20, POU3F2, MPEG1, TMEM158, HLA-DRB1, WIPI1, ACSS2, DERA, ANKRD9, TAP2, PNMA6A, PALD1, WDR72, NLRC5, EFNA3, TRIM9, TZMP1, CHST11, ECM1, SECISBP2L, TOPAZ1, TBC1D26, PLXNA3, FOS, CCR7, RGS16, SGPP1, WDFY4, DHX35, HPR, TSPAN2, NAPRT, AQP2, DCN, CCN3, ST8SIA2, ADRA1D, TEKT4, SLC44A5, AOX1, SERPINB13, HEPACAM2, NFATC2, CTSK, MTCH2, MS4A1, RNF39, TMC8, TMEM150C, HEG1, IRF4, TPSB2, GFOD1, CASP7, FERMT2, OR14J1, S100A6, SAMHD1, CCL2, PCDHB8, NEUROD1, PSG4, FOXF2, CELF2, PRB2, GPR3, IRF9, LPAR3, HIPK1, USH2A, MAGEC1, OR2C3, FOXD4L5, DAZAP2, ATXN7L2, SLC27A6, WFDC1, TAS2R43, SH3BGRL2, AIF1L, CD163L1, GLB1, CTLA4, ELAVL2, APLP1, HSPA2, ANKRD35, GRIK3, OLFML2B, LHPP, ZNF300, OR52N2, CD3E, SAMSN1, LRRC4C, NTSR1, ADRA2A, ARR3, SUPT3H, SLC8A1, OBI1, SPZ1, FXYD6-FXYD2, GJC3, GOLM1, ACRV1, PLA2G4A, LTBP1, TRIB2, DTX3, HEPHL1, CD69, VAMP1, FMNL3, TNXB, TC2N, GBP2, KRT86, BTN3A3, SLC2A5, PCSK5, NXF3, TULP2, PNMA8B, GLA, HTRA3, OR2A2, SEMA3C, GPX3, SMCHD1, TTC7B, SCARA5, GABRB3, TMPRSS11F, GDF15, DOK1, CDH10, MAMDC4, CACNG4, SIPA1L2, POFUT3, SAMD9L, DDIT4, CLU, TNFRSF13C, SYN3, CNTNAP5, OAS1, COL2A1, GDF6, USP6, ADGRG5, KCNA3, SEMA6B, MICAL2, SAMD9, SLC25A46, HSPB8, RUNX1T1, HECW1, CDKN1A, H2AC6, WT1, STMN4, GRINA, TUBB6, LAMC3, EPSTI1, PRRX1, PALLD, HERPUD1, FGF23, CCDC80, GNA13, CCDC54, UBD, NDUFB3, KCNJ6, CD1C, P3H3, KAT5, COPS4, SLC9A3, IFITM2, TTC12, OSBPL3, RBMS3, LRRC17, PLPPR1, TPSAB1, CD6, SYNPO2, DSG4, DLC1, C2CD4B, ST7, EFNB3, HSD11B1, PPIC, LMBRD1, MFSD2A, IL16, TM6SF1, MARVELD1, PIGB, ZNF462, RNF122, FLRT2, PTGES2, CEP15, CLMP, LRP1, STXBP5L, ANXA6, RLN1, DIPK2A, CMPK2, SYT4, C7, SLC39A10, PLA2G4C, DUSP4, RRAS, BMPER, CFAP65, ISM1, FAM228A, TG, LY6G5C, IRAG2, CASR, ABCA12, FBXW12, EPS8, CTSO, NPDC1, TMEM35B, CFHR3, ABHD2, KCTD17, CHN1, ADCY7, LAD1, FYB1, RCAN2, CISH, MAP4K1, CALM1, ZC3HC1, APBB1IP, PDE2A, C8A, NLRP8, SULT1C4, CD14, HSPB6, ADPRH, PLG, EDARADD, CDK2, PHACTR2, CYP4F12, TRIM67, ETS1, HS3ST3A1, ARRB2, FZD7, PPT1, CACNA1E, IGFBP6, CCL21, CYBRD1, CLEC14A, ITM2C, H1-3, LSM7, CCK, GOLGA8G, CENPW, PLEKHO2, ARL6IP5, SAPCD2, PATE1, LCMT1, APOB, KCTD12, HLA-G, LAP3, TRDN, TRPV4, PCOLCE, FEV, CYP4F3, ZUP1, GDF1, RASSF2, PARP15, TFEC, CCNB3, SLCO5A1, PIP4K2C, CD53, LSP1, HSD17B14, PPP2R3C, RNPC3, ANXA7, TIMP2, MTOR, ZAP70, CCR1, CXCR4, RFTN2, SGCA, DUSP26, ZFP36, PSMB8, UBA3, LCK, FAM149A, TM4SF1, CARMIL2, GNA15, RAD51AP2, PROK1, LRRC32, NOD2, SMYD5, SLC12A5, DSG1, IL2RB, ACAA2, CYP27A1, KPNA5, HTATIP2, HLA-F, SLFN11, MGP, LAG3, GIMAP6, SYNJ1, NEK7, MPP2, HPCAL4, FLACC1, ABCC12, DNAJC15, ARHGDIB, BST1, LDAH, OIP5, RCSD1, GABRE, C1orf162, KCNH8, COL1A2, HGFAC, ZSCAN5B, SLC25A5, TMEM200A, BTG2, SMIM10
Column: oncotarget-12-1457-s004.xlsx-ST3B-Unnamed_1

Paper: PMC8310667 (part 1 of 2)
